Paper: PMC9842429
Gene lists read by software from the paper's tables and supplementary files (Rummagene). Names were converted to human gene symbols, whatever the organism studied; row order is not kept.

Column: 8564650.f1.docx-2-Gene
Caption: Table S1: clinical information from GSE88884. Table S2: details of incomplete data of nine patients. Table S3: clinical information of 29 participants. Table S4: seven overlapped genes of DEGs and clinical feature-related genes from GSE88884. Table S5: simple logit regression of DDX60 expression in SLE/HC. Table S6: correlation analysis of DDX60 expression and SLEDAI in SLE patients. Information S1: patient inclusion criteria and exclusion criteria for GSE88884  Click here for additional data file
Genes (7): DDX60 IFI6 IFI44 PLSCR1 IFI44L RSAD2 HERC5
